Paper: PMC6156280
Source: Rummagene, which extracts columns of genes from supplementary tables. Genes are given as human symbols even where the study used another organism, and not in the table's order.

Column: fncel-12-00290.nxml--Disease
Caption: Table **2**  Summary of post-translational modifications (PTMs) in proteins related to SCAsATXN1ATXN2ATXN3ATXN7KCNC3R420H proteinsMARCKSATN1Histone
Genes (6): KCNC3, ATN1, PRKCG, ATXN3, ATXN7, ATXN1

Column: fncel-12-00290.nxml--Protein
Caption: Table **2**  Summary of post-translational modifications (PTMs) in proteins related to SCAsATXN1ATXN2ATXN3ATXN7KCNC3R420H proteinsMARCKSATN1Histone
Genes (7): KCNC3, ATN1, ATXN7, ATXN1, ATXN3, ATXN2, MARCKS
